Paper: PMC7539331
Gene lists read by software from the paper's tables and supplementary files (Rummagene). Names were converted to human gene symbols, whatever the organism studied; row order is not kept.

Column: EMMM-12-e12013-s004.docx-0-Gene_Name
Genes (23): NANOG, DLX5, TWIST1, ZIC1, ALX1, TFAP2A, POU5F1, PAX7, SOX1, GATA4, AFP, RUNX1, MSX1, GAPDH, FOXD3, CD34, MSX2, PAX3, HAND2, RPLP0, GFAP, SNAI2, FOXA2
